Paper: PMC11216889
Gene lists read by software from the paper's tables and supplementary files (Rummagene). Names were converted to human gene symbols, whatever the organism studied; row order is not kept.

Column: v319.xml-Table_2-Unnamed_0
Genes (7): BRCA1, BRCA2, KRAS, MYC, PIK3CA, RB1, TP53
